Source: Rummagene, which extracts columns of genes from supplementary tables. Genes are given as human symbols even where the study used another organism, and not in the table's order.

Genes (1607): AARS1, AARSD1, ABCA3, ABCD2, ABCE1, ABHD4, ABHD8, ABL2, ACHE, ACKR3, ACOD1, ACSF2, ACSL1, ACSL6, ACTL10, ACTN2, ACVR1B, ACVR1C, ACVR2B, ADA2, ADAM17, ADAM22, ADAM23, ADAMDEC1, ADAMTS14, ADAT2, ADGRB2, ADO, ADORA2A, ADORA2B, ADRA2B, AEBP1, AFAP1, AFF3, AGFG1, AGO2, AGTRAP, AHI1, AHR, AIFM2, AIM2, AKTIP, ALDH18A1, ALPK2, AMIGO2, AMN, AMOTL2, AMPD3, AMT, ANGPTL4, ANGPTL6, ANK1, ANKEF1, ANKRD28, ANKRD34B, ANKRD37, ANKRD42, ANKRD9, ANKZF1, ANO7, ANXA2R, AOC1, APBA1, APBA2, APBB1, APOBR, APOC3, APOL3, APOM, AQP2, AQP3, ARC, AREG, ARHGAP42, ARHGAP45, ARHGEF11, ARHGEF2, ARHGEF4, ARHGEF40, ARHGEF7, ARID3C, ARID5B, ARL5B, ARMC9, ARMH2, ARRB1, ASB13, ASB2, ASCL2, ASPHD1, ASPRV1, ASTL, ATF3, ATG4C, ATOH8, ATOSA, ATP13A3, ATP1B2, ATP6V0E2, ATP9A, AXIN2, AXL, B3GALT2, B3GNT4, B3GNT5, B3GNT8, B3GNT9, BACH1, BAG2, BAG6, BAIAP2, BAMBI, BARX2, BATF, BATF3, BBC3, BBOF1, BBS10, BBS2, BCL11B, BCL2A1, BCL2L1, BCL7A, BCL9, BEND3, BHLHA15, BICDL1, BIN2, BIRC3, BLTP3B, BNIP3, BOLA1, BORCS6, BRCC3, BRIX1, BRSK2, BSPRY, BTBD19, BTG2, BTN3A1, BTN3A3, BYSL, BZW2, C10orf67, C10orf95, C11orf21, C11orf96, C16orf54, C16orf86, C16orf95, C17orf107, C17orf58, C19orf73, C1QL3, C1QTNF3, C1orf198, C21orf58, C22orf42, C2CD4A, C2CD4C, C2orf66, C2orf92, C3, C3orf18, C3orf52, C5orf52, C9orf72, CA2, CA5A, CA8, CACNA1I, CADM1, CALHM1, CALHM2, CALY, CAMK1, CAMK2G, CAMKK1, CAMSAP2, CAPN12, CARD16, CASP1, CASP6, CASTOR1, CATSPER1, CBARP, CBFB, CBLB, CBX4, CCDC126, CCDC86, CCL1, CCL15, CCL20, CCL22, CCL3, CCL3L1, CCL3L3, CCL4, CCL4L1, CCL4L2, CCM2, CCNB2, CCND1, CCND3, CCNYL1, CCR2, CCR7, CD109, CD160, CD200, CD274, CD300A, CD38, CD40LG, CD44, CD55, CD68, CD72, CD74, CD79B, CD82, CD83, CD84, CDC20B, CDC25B, CDC42BPG, CDH1, CDK18, CDKL2, CDKN1C, CDKN2A, CDKN2B, CDKN2C, CDT1, CDYL2, CEACAM21, CEBPE, CECR2, CEMIP2, CENPP, CENPV, CEP55, CEP83, CFAP119, CFAP276, CFTR, CGA, CHAC1, CHD7, CHN1, CHN2, CHRD, CHRNA6, CHST1, CHST12, CHST3, CHST7, CHSY1, CIART, CIDEB, CIMAP2, CISD3, CKS2, CLBA1, CLCF1, CLCN7, CLDN1, CLDN20, CLDND1, CLOCK, CLUH, CMBL, CMTM8, CNN2, CNPY4, CNTLN, COL1A2, COL6A1, COL6A3, COL9A2, CORO1B, CORO2A, CPE, CPM, CPNE7, CPXM1, CREB3L3, CREM, CRIM1, CRLF2, CROT, CRTAM, CRY1, CRYBB3, CRYBG2, CSF1, CSF2, CSF3, CSKMT, CSRNP1, CST6, CTDSP2, CTHRC1, CTLA4, CTNNAL1, CTPS1, CTSL, CTSW, CTTN, CTU2, CX3CR1, CXADR, CXCL1, CXCL10, CXCL11, CXCL13, CXCL16, CXCL2, CXCL3, CXCL8, CXCR1, CXCR5, CXXC5, CYB5D1, CYP19A1, CYP27B1, CYP7B1, DACT3, DAPP1, DAXX, DBNDD2, DBP, DCAF13, DCAF4, DCHS1, DCK, DCUN1D3, DDIT4, DDR2, DDX10, DDX21, DDX31, DDX39A, DDX3Y, DEDD2, DEPDC1, DEPDC7, DGKI, DHODH, DHRS11, DHRS13, DISC1, DISP2, DIXDC1, DKC1, DKK2, DLGAP5, DLL4, DNAAF11, DNAAF8, DNAJB5, DNAJB9, DNAJC2, DNASE1, DNMT3A, DOCK3, DOK5, DOT1L, DPH2, DPH5, DPP10, DPP4, DRC2, DRC9, DRGX, DTX1, DUSP14, DUSP18, DUSP19, DUSP2, DUSP4, DUSP5, DUSP6, DUSP8, DYRK3, E2F2, E2F6, EAF2, EBNA1BP2, ECE2, EDARADD, EDN1, EED, EEF1E1, EEPD1, EFNA3, EFNA4, EFNB2, EGFL8, EGR1, EGR2, EGR3, EGR4, EHD3, EHD4, EHHADH, EIF1AY, EIF5B, ELL2, ELMOD1, ELOVL7, EMP1, ENC1, ENO1, ENPP5, ENTPD1, ENTPD2, EPB42, EPOP, EREG, ERP27, ERRFI1, ESR2, ETF1, ETFRF1, ETNK2, ETS2, ETV7, EVI2A, EVI5, F3, F5, FAABTP, FABP5, FADS1, FAIM2, FAM107B, FAM110A, FAM110C, FAM117B, FAM131A, FAM13A, FAM161B, FAM184A, FAM186B, FAM241A, FAM241B, FAM3C, FAM43A, FAM47E-STBD1, FAM78A, FAM89A, FAM8A1, FAM91A1, FAM9B, FASLG, FBLN5, FBLN7, FBXL16, FBXL22, FBXO28, FBXO30, FBXW11, FCRL6, FDXR, FERMT2, FEZ1, FGD3, FGF2, FJX1, FKBP5, FLOT2, FLT1, FMOD, FNBP1L, FNDC3A, FNIP2, FOSB, FOSL1, FOSL2, FOXA1, FOXC1, FOXD2, FOXK1, FRMD4B, FUT1, FYN, FZD7, FZD8, G0S2, GABPB1, GADD45A, GADD45B, GADD45G, GALM, GALNT12, GALNT3, GAN, GARIN3, GARIN4, GAS2L1, GBP2, GBP5, GCNT1, GCNT4, GDPD1, GDPD3, GEM, GEMIN4, GFPT2, GFRA3, GGT7, GIMAP1, GIMAP2, GIMAP4, GIMAP6, GIMAP7, GIMAP8, GINS2, GJB2, GJB6, GJC1, GK, GLDC, GLIS3, GLRX2, GLS, GLUD1, GMEB2, GML, GNAI1, GNG12, GNG4, GNG8, GNL2, GNL3, GNPNAT1, GOLGA7B, GPATCH4, GPR101, GPR137B, GPR155, GPR171, GPR18, GPR183, GPR3, GPR87, GPRC5A, GPRIN1, GPSM2, GRAMD1B, GRAMD4, GRAP, GRHL1, GRIP1, GRM5, GRPEL1, GRWD1, GTF2E1, GTPBP1, GTPBP4, GZF1, GZMB, GZMH, GZMK, H2BC15, HAVCR1, HBEGF, HCAR1, HDC, HEATR1, HECTD2, HECW2, HEY1, HHAT, HIBCH, HIVEP1, HIVEP2, HIVEP3, HKDC1, HLA-DPA1, HLA-DPB1, HLA-DQB1, HLA-DRB1, HLF, HMGB2, HMGCS1, HMHB1, HMMR, HMSD, HNRNPLL, HOMER1, HOOK1, HOPX, HOXB6, HPDL, HPS3, HRH1, HRH2, HSD11B2, HSD17B14, HSD17B2, HSP90AB1, HSPA1A, HSPA1B, HSPA1L, HSPA6, HSPH1, HTR2B, HTRA1, HYAL3, ICA1, ICAM1, ICOSLG, ID1, IDH1, IER3, IFI44L, IFIT3, IFNG, IFNGR2, IFNL1, IFRD2, IFT140, IFT38, IFTAP, IGF1R, IGF2, IGF2BP2, IGF2BP3, IGFBP3, IGFL2, IGFLR1, IGLON5, IL10, IL11, IL12RB2, IL13, IL15, IL16, IL17A, IL17F, IL18, IL18RAP, IL19, IL1A, IL1R1, IL1RAP, IL1RN, IL2, IL21, IL21R, IL22, IL23A, IL24, IL26, IL2RA, IL3, IL31, IL33R, IL36R, IL4, IL4I1, IL5, IL6, IL6ST, IL7, IL9, INAFM1, INAFM2, INHBA, INMT, INPP1, INSM1, INSRR, INTS5, IPO4, IQCJ-SCHIP1, IQGAP3, IRAK1BP1, IRAK2, IRF4, IRF8, IRGM, IRS2, IRS4, ISM1, ITGA2, ITGA4, ITGA6, ITGAL, ITGAV, ITPRIPL2, JADE3, JAG1, JAKMIP2, JARID2, JMJD7-PLA2G4B, KBTBD3, KBTBD8, KCNA1, KCNA2, KCNA6, KCND3, KCNH4, KCNJ11, KCNJ2, KCNK1, KCNK13, KCNK5, KCNN4, KCTD10, KDM5B, KDM6B, KEL, KHK, KIAA1217, KIAA1671, KICS2, KIF18A, KIF1B, KIF20A, KIF21A, KIF21B, KIF22, KIF3C, KIFC3, KITLG, KLF10, KLF2, KLF4, KLF5, KLF9, KLHL10, KLHL3, KLHL31, KLHL32, KLRG1, KMO, KPNA2, KSR1, LAIR1, LAMA2, LAMA4, LARP1B, LATS2, LCAT, LCMT2, LDLRAP1, LEF1, LHFPL2, LHFPL6, LIF, LIFR, LIN7A, LINGO3, LINGO4, LIPG, LIPT1, LIPT2, LMNA, LMTK3, LOXL1, LRATD2, LRFN1, LRIG1, LRIG3, LRP12, LRRC20, LRRC3, LRRC32, LRRC4, LRRC45, LRRC63, LRRC70, LRRC8B, LRRTM4, LTA, LTBP4, LTK, LTV1, LY75, LYPD3, LZTS1, MAFA, MAFF, MAGI1, MAK, MAK16, MAMLD1, MAP1LC3A, MAP2K3, MAP2K6, MAP3K8, MAP4K3, MAP6D1, MAP7D1, MAPK6, MAPKAPK2, MARCHF10, MARCHF9, MAT2A, MATK, MATN2, MB, MBLAC1, MCF2L, MCTP2, ME1, MEAK7, MEGF9, MEMO1, MET, METRNL, METTL1, MEX3A, MFSD2A, MGAT3, MID1IP1, MID2, MIDN, MINDY1, MISO1, MISP, MKNK2, MLF1, MMRN1, MORN4, MPP1, MPP3, MRC1, MREG, MRPS17, MRTO4, MS4A1, MS4A2, MSI1, MSX2, MTCL3, MTHFD2, MTMR4, MTMR7, MTPAP, MTX3, MUL1, MUSTN1, MVB12B, MXD3, MYADM, MYB, MYBBP1A, MYC, MYEOV, MYH10, MYO1D, MYO1E, MYO1F, MYO5C, MYO7A, MYOT, MYPOP, N4BP1, NAALADL1, NAB1, NAB2, NACAD, NACC2, NADSYN1, NAF1, NAMPT, NANOS1, NCAPH2, NCEH1, NCF2, NCOA2, NCR3LG1, NCS1, NDFIP1, NDFIP2, NDRG4, NDUFAF4, NEBL, NEDD9, NEK2, NETO2, NEURL1B, NEUROG2, NFAT5, NFATC1, NFATC2IP, NFE2L3, NFIL3, NFIX, NFKB1, NFKBIA, NFKBID, NHERF1, NHLRC4, NHSL2, NID1, NIFK, NINJ1, NIPA1, NIPAL1, NIPAL4, NIT2, NKIRAS1, NLE1, NLRC3, NLRP3, NLRP6, NME1, NME1-NME2, NME4, NME6, NME9, NMT1, NMT2, NMUR1, NOCT, NOL6, NOLC1, NOP14, NOP16, NOP2, NOP58, NOS3, NPAS2, NPHS1, NPIPB4, NPM3, NPRL2, NPTX2, NPW, NR1D1, NR3C1, NR4A1, NR4A2, NR4A3, NR5A2, NRARP, NRCAM, NRG4, NRP1, NSUN6, NT5DC3, NTRK1, NTRK2, NUAK2, NUDT11, NUDT15, NUFIP1, NUSAP1, NXT1, OAZ3, ODC1, OPHN1, ORAI3, ORC6, OTUD1, OTUD4, OTUD7B, OVCH1, OVOL1, OXCT2, P2RX7, P2RY11, PAICS, PAIP2B, PAK1IP1, PAK3, PANK1, PAQR4, PAQR8, PARD6G, PARP10, PAXBP1, PCDH10, PCGF2, PCGF3, PCLAF, PCOLCE, PCP2, PCYOX1, PDCD1, PDCD2L, PDGFA, PDGFRB, PDK2, PDK3, PDLIM2, PEAK3, PECR, PELI1, PER2, PFKFB4, PFKP, PGAM1, PGAM4, PGAP1, PGBD5, PGGHG, PGPEP1, PHF6, PHLDA1, PHLDA2, PHLDA3, PHLDB1, PI16, PIANP, PIGR, PIGV, PIGW, PIK3R5, PIM2, PIM3, PINX1, PIP4P2, PIP5K1B, PISD, PITX1, PKDCC, PKIA, PLAC8, PLAG1, PLAGL2, PLAT, PLAU, PLCB1, PLCD1, PLCG1, PLCXD2, PLD6, PLEK, PLEK2, PLEKHA4, PLEKHA7, PLEKHG3, PLEKHO2, PLK2, PLS3, PMAIP1, PMEPA1, PMM2, PMP22, PMPCA, PNO1, PNOC, PNPLA4, PNPT1, PODXL2, POLB, POLR1B, POLR1C, POLR1G, POLR3C, POMGNT1, POU2AF1, PP2D1, PPAN, PPAN-P2RY11, PPARG, PPM1J, PPP1R2, PPP1R2B, PPP1R3C, PPP2R3A, PPRC1, PPTC7, PRDM1, PRDM13, PRDX1, PRELID2, PRKCA, PRKCD, PRNP, PROB1, PROK2, PRR12, PRR29, PRRG4, PRRX2, PRSS23, PRSS35, PSD, PSMD12, PSRC1, PSTPIP2, PTGDR, PTGDR2, PTGER2, PTGR3, PTGS2, PTHLH, PTPRE, PTPRU, PTRH2, PTTG1, PUM3, PUS1, PUS7, PXMP4, PYCR1, PYCR3, PZP, QPCT, RAB11FIP1, RAB13, RAB19, RAB20, RAB33A, RAB37, RAB3B, RAB3D, RAB6B, RAB8B, RAD9A, RAI2, RAN, RANGAP1, RAP1GAP2, RAPGEF2, RAPH1, RASD1, RASGEF1A, RASGEF1B, RASGRF2, RASSF1, RBBP8, RBPJ, RCAN1, RCAN3, RCBTB2, RCL1, RCSD1, RDH10, RDM1, REL, RELB, RENBP, RGCC, RGS14, RGS16, RGS19, RGS2, RGS20, RHOB, RHOV, RILPL2, RIMBP3, RIMBP3C, RIOK1, RIPOR2, RLN1, RNASE1, RNASE4, RNF130, RNF144A, RNF145, RNF151, RNF152, RNF157, RNF166, RNF19A, RNF214, RNF25, RORC, RPF2, RPL36A, RPP40, RPS10, RPS4Y1, RPS6KA2, RPS6KA6, RRAD, RRM2, RRP1, RRP12, RRP15, RRP9, RRS1, RTL5, RTN4RL1, RUBCNL, S1PR4, SAC3D1, SACS, SAMD4A, SAMHD1, SAXO2, SBK1, SCAI, SCHIP1, SCN8A, SCRN1, SDC4, SDCBP, SEC14L2, SECTM1, SEH1L, SELL, SEMA3G, SEMA7A, SEPTIN4, SEPTIN5, SERF1B, SERPINB5, SERPINB8, SERPINB9, SERPINE1, SERPINE2, SERTAD1, SESN1, SETD7, SFI1, SGK1, SGMS2, SGPP2, SGTB, SH2B3, SH2D1A, SH3BP1, SH3BP5, SHB, SHC4, SHF, SHISA2, SHISA3, SHOX2, SIAH2, SIGLEC12, SIK1, SIPA1, SIPA1L2, SLA, SLC12A4, SLC12A8, SLC14A1, SLC16A5, SLC17A1, SLC18A2, SLC19A2, SLC1A5, SLC22A1, SLC22A15, SLC22A4, SLC25A19, SLC25A20, SLC25A33, SLC25A4, SLC25A42, SLC25A51, SLC26A4, SLC27A2, SLC27A3, SLC29A1, SLC2A14, SLC30A1, SLC30A3, SLC30A4, SLC34A1, SLC34A2, SLC35E4, SLC35F2, SLC35G2, SLC37A4, SLC41A2, SLC43A3, SLC46A3, SLC4A3, SLC6A6, SLC7A1, SLC7A10, SLC7A5, SLC9A7, SLC9B2, SLCO4A1, SLFN13, SLFN14, SLFN5, SMC5, SMKR1, SMOX, SMPD3, SMYD5, SNAI1, SNAI3, SNPH, SNTG2, SNX2, SNX20, SNX21, SNX33, SNX9, SOAT2, SOCS1, SORL1, SOWAHD, SOX4, SOX8, SPACDR, SPAG1, SPAG4, SPAG8, SPAG9, SPARCL1, SPATA32, SPATA7, SPEN, SPHK1, SPIN2B, SPINT1, SPOCK2, SPP1, SPRED1, SPRY1, SPRY2, SPRY4, SPRYD4, SPRYD7, SPTBN5, SQLE, SRGN, SSC4D, SSTR2, ST6GALNAC2, STARD4, STAT5A, STATH, STN1, STRIP2, STX11, STX1A, STXBP1, SUFU, SULT1B1, SUN2, SUSD3, SUSD4, SUV39H2, SV2C, SVIL, SYNGR1, SYT17, SYTL2, SYTL5, TAC1, TACC3, TACO1, TAF4B, TAGLN3, TAMALIN, TANC2, TASL, TBC1D10C, TBC1D2, TBC1D30, TBC1D4, TBX21, TCF19, TDG, TEAD1, TEAD3, TESK1, TET2, TEX14, TFAP2A, TFAP2E, TFB2M, TFDP2, TFPI2, TFRC, TGFB2, TGIF1, TGM2, TGM5, THAP8, THEM6, THEMIS2, THRA, THY1, TIAM2, TIGD6, TIGD7, TIMM8A, TIPE3, TIRAP, TLCD1, TLCD5, TLE1, TLE2, TLR1, TLR5, TLX2, TMEM108, TMEM121B, TMEM167A, TMEM169, TMEM170B, TMEM187, TMEM200B, TMEM201, TMEM217, TMEM259, TMEM63A, TMEM70, TMEM88, TMTC1, TMX3, TNC, TNF, TNFAIP6, TNFRSF10B, TNFRSF12A, TNFRSF13C, TNFRSF18, TNFRSF21, TNFRSF25, TNFRSF4, TNFRSF8, TNFRSF9, TNFSF11, TNFSF13, TNFSF14, TNFSF8, TNFSF9, TNIP3, TNS2, TNS3, TOGARAM2, TOMM34, TOMM40, TOMM5, TOP1, TOP2A, TOR4A, TOX2, TPBGL, TPRG1, TPSB2, TPST2, TPX2, TRABD2A, TRADD, TRAF1, TRAF3, TRAF3IP3, TRAF4, TRAF5, TRANK1, TREML2, TRIB1, TRIB3, TRIM16, TRIM34, TRIM46, TRIM47, TRIM5, TRIM6, TRIM66, TRMT1, TRMT10C, TRMT6, TRMT61A, TRPS1, TRPV1, TSC22D2, TSHZ3, TSLP, TSPAN15, TSPYL5, TSR1, TST, TTC14, TTC22, TTLL1, TUB, TUBB2A, TUBB6, TUFT1, TULP2, TULP4, TXK, TXNDC5, TXNIP, TYK2, TYMP, UAP1, UAP1L1, UCHL3, UFM1, UFSP1, ULBP2, UNC119, URB1, URB2, USP12, USP28, USP4, USP44, USP9Y, UTP14A, UTP15, UTP4, UTY, VCAN, VDR, VEGFC, VMP1, VPS26B, VSIG1, VSIR, VWA5B2, WDR12, WDR3, WDR36, WDR4, WDR43, WDR74, WDR86, WNT1, WNT10B, WWC2, XCL1, XCL2, XIRP1, XKR8, YAP1, YARS1, YES1, YPEL1, YPEL3, YRDC, YTHDC2, ZACN, ZBED2, ZBP1, ZBTB10, ZBTB16, ZBTB21, ZBTB22, ZBTB32, ZBTB46, ZBTB47, ZBTB9, ZC2HC1A, ZC2HC1B, ZC3H12C, ZC3H7A, ZDHHC14, ZDHHC9, ZEB2, ZFAND3, ZFAT, ZFHX2, ZFP14, ZFP2, ZFP36L1, ZFP41, ZFP92, ZFTA, ZFY, ZG16B, ZMYM1, ZMYM3, ZMYND15, ZNF134, ZNF165, ZNF225, ZNF256, ZNF267, ZNF275, ZNF33B, ZNF35, ZNF365, ZNF404, ZNF410, ZNF416, ZNF418, ZNF441, ZNF485, ZNF501, ZNF516, ZNF583, ZNF584, ZNF587B, ZNF593, ZNF595, ZNF628, ZNF681, ZNF683, ZNF697, ZNF749, ZNF772, ZNF775, ZNF792, ZNF831, ZNF862, ZNF883, ZNHIT6, ZSCAN20, ZSCAN22, ZSCAN9, ZSWIM6, ZSWIM8, ZYG11B
Column: 41598_2021_86612_MOESM19_ESM.xlsx-supplementary_table_6-SYMBOL
Caption: the transcriptomic response of our cultured gsTcells with gsTcells taken directly from CeD biopsies **6**  Supplementary Table 6

Paper: PMC8085175 (part 3 of 3)
